Paper: PMC1865536
Gene lists read by software from the paper's tables and supplementary files (Rummagene). Names were converted to human gene symbols, whatever the organism studied; row order is not kept.

Column: 1465-9921-8-34.nxml--Gene_Symbol
Caption: STAT signaling, D cell cycle regulation, E) oxidative stress, and F) TGF-β signaling (Fig. **3**)  Cellular localization and functions of genes regulated by V2O5 grouped by functional categories (See Fig. 3)IL6IL8IL15CCL8CXCL9CXCL10VEGFHGFHBEGFCTGFFGF9FGF2JAK2IRF1SOCS3SOCS1STAT1IFNGR1CDKN1BCDKN1CCDKN2CCDK9CDK7CCNG2OXSR1SOD2OXR1PIPOXKEAP1NQO1TGFB2SMAD1SMURF1COL1A2COL1A1COL3A1
Genes (36): SMURF1, SMAD1, IRF1, COL1A2, IFNGR1, HGF, JAK2, CCNG2, IL15, CDKN1B, TGFB2, CDK7, SOCS3, OXSR1, IL6, OXR1, CCL8, CDKN1C, SOD2, HBEGF, PIPOX, COL1A1, CCN2, CXCL10, VEGFA, SOCS1, CDK9, NQO1, CDKN2C, FGF9, STAT1, CXCL9, CXCL8, KEAP1, FGF2, COL3A1
